Paper: PMC6078963 (part 3 of 7)
Source: Rummagene, which extracts columns of genes from supplementary tables. Genes are given as human symbols even where the study used another organism, and not in the table's order.

Column: 41467_2018_5311_MOESM5_ESM.xlsx-48h_OE_DOWN_Vs_ATAC-z_e_o_To
Caption: data from fli:hHLXOE or hlx1MO embryos at 48 hpf (NBT, P ≤ 0.05 and ≥**2**)  Supplementary Data 2
Genes (1673): HNRNPK, NDUFA2, SLC66A3, VPS4B, NDUFB9, POLR1F, UTP11, SACK1D, SNAPC5, KNOP1, TSLIG3B, ARV1, AMDHD2, DBR1, NDUFA6, NOP58, RIC8A, TNFAIP3, KGD4, MEN1, PSMA3, RBMX2, ITGA2B, REEP5, ARL14EP, TRA2B, NDUFS5, GPN2, DCK, BMP4, ALOX5AP, ZCCHC17, RFC5, ZMAT2, ZNF395, PPP1R18, COMMD9, LAMTOR2, TAMALIN, HVCN1, NUBP2, DNAJC19, SPNS3, TMEM33, LGMN, UBA5, VAMP8, CYB5A, RAB5C, ELP5, ERH, DTWD1, TGFBI, GET4, SLC17A5, ATOX1, PFDN1, RGS4, PPIL1, HYPK, SIVA1, UTP23, RWDD1, PIN4, HEBP2, HDHD2, CREBRF, IMPA1, YPEL3, MRPS25, RNF111, TOX, IRF7, REPS2, MORF4L1, IL1B, AKIP1, PEX3, GPATCH4, CDC37, ARL1, PTP4A1, B3GALNT2, RGCC, G3BP1, RRP36, ENY2, SELE, NET1, SEC61B, SNAPC3, PSMC3IP, NDUFAF3, ZSWIM7, FKBP11, MCU, PPIH, TSR1, FAM133B, SNX6, TOMM22, PSMA4, DYNLL1, CREG1, OSTF1, URM1, CDK5RAP1, SH3KBP1, ID1, TMED3, AKIRIN1, NRAS, TMED9, MTX2, SMIM8, CACYBP, RNASEH1, LCMT1, KDELR3, TYW5, DHPS, CDK2AP2, NUP88, RRS1, DSCC1, SF3B6, PSMC5, CYYR1, MOB3C, TM9SF4, MRPL42, SPC24, TMEM167A, ATG3, KXD1, SNRNP25, SWI5, EAF2, STX12, GBP2, IMP4, DHFR, MAU2, PSMC2, PLK1, CFAP20, CHRAC1, BCL7A, TMEM256, PTPN6, TMED10, TKFC, SERINC2, SNRNP48, PSME1, TMX1, MRPL13, GFM1, TIRAP, NDUFB7, GSTO2, COMMD8, HMGN2, SLCO2B1, PMPCB, MUTYH, ATP6V0B, MTPN, BMS1, VMA21, BRD4, KPNA2, MRPL9, RAD51B, EPHX1, SAP30L, NEDD8, PRDX4, SNRPB2, LSM8, LIPG, EXOSC1, SLC7A6OS, EMC9, RBFOX2, CTSD, KLF1, BORA, IL10RB, RELL1, PDCD6, TAF12, B9D1, ATP5PO, HOPX, CD28, CBX5, RPAIN, CDC42, PPT2, WNT11, SAMM50, CD164, NCBP2, NDUFAF1, TRAF6, FOXD2, BLVRB, PSTPIP2, PSMB7, VPS37A, SMIM7, POC1B, GAR1, OST4, PRDX6, PSPH, PSAT1, FBL, POLR3C, EBNA1BP2, TM2D1, WDR74, TRAPPC13, BUD31, HSD17B10, ATG12, NAA50, SLC15A4, EIF2S2, TSPO, RNASEH2A, GBA3, SFXN4, MCFD2, SNRNP27, MAT2B, EMG1, FEN1, RGS18, NDUFS2, FAF2, DPM1, TBC1D7, ARL5C, ATP5MC1, NDUFB6, ADAT2, COPS7A, MRPS16, SIGMAR1, TIMM10B, FAM32A, FAM168A, TRAPPC4, SMYD4, MED20, CCNYL1, COX7C, THAP1, CNIH1, NCF2, DAP, TIMM8B, TBCA, GNL3, CLCF1, HAVCR2, ECH1, PSMG3, MRPL16, IFI30, TFAM, CCNB3, LSM4, TIMM9, CKS2, PTRH2, CDV3, CCDC43, WDR76, PSMB2, MFAP5, SPCS2, POLA2, FOXD1, ARL6IP1, SCPEP1, PSMB1, RBP5, SGK1, ALDH8A1, H3-3A, NUP43, NRROS, GNAI1, GPS1, ARPC3, OCIAD1, MRPL30, CMKLR1, ALG14, ZMIZ2, EPSTI1, CEP97, CEBPB, GGPS1, YEATS4, SREK1IP1, GOLGA7, HSD3B7, PDHB, CHST11, DUT, UTP3, RFC2, TBPL1, PINX1, BDH2, TCTA, NAA40, GTSE1, TRAPPC1, TXNDC15, MTAP, NENF, TIMCC, PCGF6, PRRC1, CTNNBIP1, GLMP, XBP1, DCP1B, DDT, GLOD5, FAM3C, SH3BGRL3, BAG1, GDE1, TMEM218, PAWR, TANGO2, RNF20, SSNA1, TMED2, RAE1, VCPKMT, CCDC126, SNAPC2, ELP6, SLC10A7, ETV2, BCAT1, METTL14, MT-CO2, HDAC1, FARSB, TBC1D16, CMBL, PBDC1, DEGS1, TRAK2, GLRX5, DCLRE1B, PSMA5, LXN, UQCRC1, FAM124A, MRPL4, KPNA3, XPC, RABIF, FBXO45, TMEM130, ARHGDIG, RPP40, SEC11A, EIF4EBP3, RPUSD4, SRSF9, MAD2L1, GNPDA1, NOL12, SRPRB, POLR1C, ORMDL2, MAP2K6, SOX7, ZYX, AGTR2, CTTN, HCK, XTBD1, SH3BGRL, XKR9, POLR2H, GNG2, NKIRAS2, PSMA1, SCFD1, AP3S2, COQ10B, NEK7, LASP1, GPATCH11, ARPC1B, TAF15, TMCO1, MRPL57, FXN, WDR12, CHAC1, PDE7A, VHL, C1QC, TXNL4A, FANCL, TAF9, NOAZFP, TMEM147, RAC2, INIP, ARFRP1, UCHL3, TMEM106A, PSMD9, MRPL37, PRMT3, TMEM138, DHDDS, STT3A, SMAD5, PARP16, PSMD13, TAMM41, GALK1, CHCHD10, DHX16, CEBPA, BET1, MED27, TPST1, MRPL11, TM7SF3, GINS2, PAIP2B, BUD23, TOMM40, TRMT61A, SLAIN2, WDR18, METTL17, SEPHS1, TAB3, ATP5PD, BLOC1S1, EXOSC9, KANSL2, VMA22, PROSER1, UFM1, LYSMD3, TFG, MRTO4, TUBB2B, PWP1, PITHD1, TM4SF18, HINT2, FAHD1, PDRG1, TP53INP1, DRG1, FUNDC2, UST, PDCD2L, RPL7L1, LRRC15, ANAPC5, EMD, PSMD14, DPM3, LMAN1, ZCCHC7, RAD51AP1, EBP, NDUFA5, SLC25A33, TMEM17, QTRT2, RAB10, ATF7IP, SMIM12, NUAK2, MAX, RNF44, MLF1, CNEP1R1, UCHL5, SCAMP2, DMAP1, SMNDC1, GSTK1, DUSP7, SMN1, RPA3, POLR3H, GSKIP, ZFAND3, SRA1, TNIP2, UBXN1, TCN2, PSME2, EXOSC2, MMP9, MT-ATP8, MEIS3, PDIA6, MRPS18B, CREBZF, SLC25A16, CHIC2, CCNK, EMC7, TAF10, RRP7A, NUDT21, HYOU1, LYZ, ESD, SRP9, CAP1, HAUS7, ATP5F1C, MRPL54, AFF2, ASPN, SKP1, LIG1, FKBP2, POLE3, RNF4, CHCHD7, GORAB, SNX12, CLEC19A, FAM168B, ANAPC10, DYNLT1, TENT4B, ATXN2L, MMAB, ZCCHC9, ALG6, SNRPD2, CHP2, EXOSC5, MRPL21, SERF2, RNF38, AGAP2, SYS1, CCDC59, MBOAT7, RNF115, SRGN, SLC25A43, DDIT3, MED15, ACY1, SLC39A7, SF3A1, MMGT1, SPICE1, FTSJ1, MED7, TMEM107, FDX2, EBAG9, TMEM39B, POLR1G, RCC1, TVP23B, LMO2, RASIP1, JKAMP, NOP9, TMBIM4, CD63, ORC5, TEX261, PON1, SLC9A7, VRK1, RFESD, LTA4H, FOXJ2, COIL, PEDS1, UAP1, COX8A, PTGR1, EXOSC8, SDC4, TIMM10, BTG1, DDX56, HEMK2, CENPW, NDUFV2, GALK2, DYNLT3, OVCA2, PLPP5, FBRS, NOP56, NXT2, CPSF6, GPATCH3, MRPL46, ROMO1, GSTZ1, POLR2C, C1D, PIN1, SLC25A26, CUL2, PCYT2, RCAN2, SDF2L1, DPY30, PSMC6, DTYMK, CRIP1, DPM2, ZFAND6, SCO1, MCTS1, NGDN, ZNF593, RNF121, TRIAP1, ADGRG1, MAGOHB, ATP5PF, ATXN1L, SERP1, SRFBP1, WDFY1, MOB4, WBP2NL, SMS, TIMM13, LYSET, IAH1, MED29, MED6, RANGRF, TIMM22, DTD1, PFDN6, SNRNP40, TOX2, DDX52, DNAJC2, PGRMC1, NDUFA3, MRPS33, CDK2, SRXN1, IQCC, HK2, PARL, DNAJC15, PSMB5, GTF2H5, GNG5, TARDBP, RNF175, CFP, DHRS12, SUDS3, RPA1, STX6, IFRD1, AAR2, NAT9, PSMA2, CLPP, DUS1L, PEX26, ELOF1, PPIL3, MT-CYB, RABAC1, ESF1, DPH3, TTL, ACP6, TRMT11, SF3B5, PHYHD1, MRPS28, MST1, CPNE2, NARS2, CYB5R2, NUDC, AIMP1, EIF4A3, CAV1, ERO1B, PARK7, CDKN3, PRDX1, PRTFDC1, MRPL27, MAK16, PAGR1, ABHD16A, YIPF4, FBXL6, SC5D, DNLZ, MIS18A, RPP14, UBE2D2, DCTN3, CCNG2, BOP1, IL21, PBX4, UBE2V1, MYCN, MPPED2, TRMT1, PRPF40A, USP14, HAUS1, GTPBP10, TMEM69, UCP3, PIM1, NUDCD2, AKT1, MZT2B, OSER1, PNPO, NUDT9, ARMC7, PGRMC2, SRSF11, CEBPG, MRPL18, KRI1, CHTF8, ESM1, RPN1, CRELD2, PAK1IP1, ARSA, COX7B, ZRANB2, MED28, CEP20, LAMP2, MED10, MRPL19, TP53RK, CALHM2, GRPEL1, DNAJB11, PFDN4, DPCD, GFER, PPIG, GORASP2, PLGRKT, MRPL28, EXOSC4, DDX39B, MYCBP, RFC3, THUMPD1, XRCC4, BRK1, DESI2, SLC25A20, RGS2, MRPL44, SYVN1, WDR43, DCTN5, TBC1D22A, PON2, MAFF, TMEM134, MRPL47, CMTM3, TMEM229B, PMAIP1, NIFK, ERI1, UBE2T, LSM3, BYSL, AP1S2, CTSC, BTK, DHRS9, PSENEN, SOD2, MOB3A, PQBP1, CIB1, SSR4, LANCL1, ACKR5, NTMT1, ELMO1, TUBG1, MT-ATP6, ZDHHC4, IRF2, MRPL24, POLR3K, GPR18, POLDIP3, TFEC, COPZ1, BCAS2, CLN8, ARPC2, DCAF13, FCF1, SNX5, ABRACL, FLAD1, CHMP3, SPTSSA, MPV17, LIMS1, NDUFB8, HERPUD1, ALG5, NAA38, SLC25A21, CHMP2A, NIF3L1, UTP18, MRPL35, TIMM44, FGFR1OP2, RAB14, URI1, ZNF277, SELPLG, BRDT, TIPRL, CHP1, MFAP4, GTF2A2, SMIM15, TSR2, SERPINF1, MTSS2, TFB2M, CMC2, CYB561D2, ZC3HC1, NDUFA11, UFD1, MRPL20, MRPL14, PDSS1, ISCA2, MRPL34, NDUFA7, FBXO7, TMX4, RARS1, TXNDC17, TMEM18, ATP5MG, ZNHIT3, POLR2L, TP53INP2, MRPS17, MRGBP, GTF2B, COMMD1, APOF, CPTP, UXT, CTSH, NSMCE3, NUBPL, MTA2, SNRPD3, EMC6, HSF2, AP1S1, PSMD8, SERPINE2, MANF, PCNA, ISG20, SLC7A11, CCDC12, CCNB2, PLEK, ANAPC11, RCL1, TRAM1, NUP37, KRTCAP2, NCF1, DRG2, SLC25A11, TTPA, ANAPC16, COMMD7, DDX11, EIF2B2, MRPS10, GABARAPL2, CETN3, RPL36, RAP2C, TMEM258, PDSS2, RCC1L, PRDX5, R3HCC1L, MAPK11, MPHOSPH10, SDHC, WDR82, CLIC2, RBBP9, ANGPTL7, LEO1, POLR2F, TEK, ACAA2, COPS4, ABCF3, PIGQ, WDR83, ACOT13, RRM1, LPCAT3, FUCA2, NUDT5, RNF185, TNFRSF11A, AURKAIP1, FIS1, MRPS11, ZNF503, SLC35B3, CENPK, MED31, MRPL51, ORC6, SDCBP2, CWC15, RRAGA, UNC50, PTBP3, HEY2, RRM2, ZNF704, DCUN1D1, SNRPD1, CNPY1, VPS28, CNMD, LAMTOR3, NIP7, RFC4, POLR3F, FDPS, EMC10, MAP1LC3A, LBH, GMFB, ENOPH1, SNRPE, RBM18, ZBTB20, SGTA, GSTP1, MRPS2, MIS12, VWDE, RCHY1, VKORC1L1, RNMT, NOP16, LSM7, UTP15, SLIRP, NDUFB11, NDUFS4, NOC4L, LIN54, DERA, PET100, ISG15, PSMD3, CDIPT, HEXB, GCLM, PIGF, YAF2, TOMM7, SMG7, ATP6V0E1, NDUFA1, STOML1, CCDC137, PEF1, NPM3, EIF1B, ANKRD37, RPP21, CD59, OTUD6B, ZNF346, BMP5, IL34, UQCC2, SHISA2, POLE4, DPH1, TXNDC12, IFI35, VPS29, CLEC14A, TAGLN, P2RY13, VPS26C, RUVBL1, YJU2, F2R, EIF2A, NDUFC2, PTRHD1, SKA1, CENPN, TBCB, CLNS1A, PDIA2, SZRD1, NUBP1, VLDLR, UBE2G2, AATF, GALE, STX18, EEF1E1, RFWD3, MRPL15, ZNF703, LAMTOR5, QTRT1, EAF1, FHIT, AFF3, UQCC1, RCN1, PPP6C, MRPS24, GPR84, COPZ2, GMDS, RNPS1, TOMM40L, CDCA5, SUMO1, WDR46, RPF1, CENPO, LRRC59, POLE2, EIF4H, NDUFB5, AURKA, GPN1, IFRD2, TMEM9B, DTD2, ME1, GAPDHS, ALG3, GCNA, MRPL39, QTMAN, ELK3, TGIF1, RCOR1, TXN2, NIPSNAP3A, ATP6AP2, CD2BP2, CAV2, DAB2, GTF2F1, IFT27, SNRPC, HSPA14, ERGIC3, TRIP13, MRPS21, CCNG1, CDC123, EMC8, TRAPPC5, SUPT4H1, TRUB2, NAGA, PARN, POLR1D, RAB9A, ABT1, SRP14, FAM76B, LSM5, PMM2, KRR1, COX6A2, NIPA2, IER3IP1, ZFAND2A, THYN1, HSPA5, PRPSAP1, CDCA8, AP2S1, NDUFS6, TMEM254, DAD1, NCCRP1, ILF2, LCLAT1, OXA1L, DNAJC9, RER1, HINT1, SS18, CRYL1, PNN, SNX3, GAS6, NDUFB3, ABHD4, PLIN2, GINS1, DTWD2, EPC2, MRPL45, PRPF31, DYNLRB1, PFDN2, EIF5B, EIF4EBP1, POLB, LIN52, CST3, GGH, NSUN2, HGH1, SMAD2, ZCCHC10, MRPL43, PSMD2, MYL1, PSMD10, MVP, IDH3A, CHAF1A, MICOS10, TUFM, LUC7L3, PSME3, DBF4, RRP1, CMTM7, ATOSA, TK1, TMEM126A, GPR156, SCAMP3, ATP6V1F, MRPS18C, IKZF1, SEC23B, BLOC1S6, SH3BP2, DDX24, APH1B, DAZAP1, MPC1, NUDT1, LHFPL6, BLOC1S3, CDCP2, AGTRAP, MED18, POLR2K, EED, ALKBH3, KLF3, PRR11, ACBD7, GSR, GRSF1, YWHAH, RBX1, LMAN2, SEMA7A, UTP4, CTBP1, RPF2, RPIA, ZNF598, PPIE, WFDC2, PHLDA1, HAVCR1, DRAM1, TIMMDC1, NLE1, UBTD2, PHAX, OIP5, COQ5, INSIG1, PIGB, NOLC1, ABCB9, METRNL, TMEM203, SULT6B1, CD83, SRM, ERG, MRPS14, TAF13, DAP3, GLCCI1, CCDC28A, GM2A, CYBB, CYBA, EMC4, SOX18, CHCHD2, PGD, EIF2B3, NKAP, RAMP2, NUDT15, RPE, BPNT1, PCLAF, ECHDC2, BLOC1S2, NKAIN1, MIX23, NKX3-1, MRPS35, MRPS30, PPAT, DCXR, NPC2, SLC13A4, SPC25, LAMP1, TSPAN31, CISD2, DNAAF10, DIO1, SURF2, DBI, RASSF1, NAA10, FAS, KLHL29, AUH, GINS3, MTCH2, MRPL12, HSPB1, NAA20, STYX, AKR7A3, TXN, METTL16, EXOSC7, DYNLT2B, GATD1, UBE2V2, NUTF2, CBX2, NDUFB10, NDUFB4, CHURC1, LYSMD2, CPA5, TMEM108, ETV4, THSD1, SURF1, RASGRP3, MRPL38, TLCD2, DOLPP1, COMMD4, SNRPG, SEC24C, MFNG, HBP1, RNF24, SUMF2, MAPKAPK3, FKBP7, SDHAF4, TRAPPC3, TK2, CHAF1B, HSPB8, FAM174B, UCP2, APOL1, SLX9, RPA2, HEXIM1, BTF3L4, SNRNP70, POLR1H, CKS1B, CARHSP1, LSM1, ALG9, SSBP1, ALG12, PBK, TIPARP, MRPS26, STK39, HIGD1A, PHC1, GUSB, FAM3A, TCF15, IL13RA2, UFC1, NCOA5, AAGAB, SDHAF3, RBBP4, DKC1, LZIC, ATP6V1G1, FBLIM1, HTATIP2, ING4, COQ9, ORMDL1, PTER, PRELID3B, PRXL2B, SPG21, BORCS7, USP39, ITPRIP, SS18L2, CHKB, MED21, BANF1, STMN4, ADD1, PSMG2, PHB1, SEC61G, NDC1, PSMG4, MFAP2, VPS26B, M6PR, UBE2F, NME7, FTSJ3, SDHB, SLC75A1, ARHGDIA, DNPH1, VHLL, LRRC20, SLC25A40, MPC2, GEMIN2, CIAO2B, SMIM19, TPST2, PCID2, SF1, CBLL1, UQCC3, PHF5A, OSGEP, MAP1LC3B, DNAJC8, DUS4L, CARD9, CSTF1, SLC25A48, HPS4, SAFB, ECI1, SRP19, ZPR1, MRPL17, SYNCRIP, VBP1, YIPF5, BUB3, NDUFA12, DCTN4, ITPA, LIN37, PSMG1, ANP32B, PARVG, BLNK, STOML2, DENR, DUSP5, HACD3, HBZ, SLC35B1, NSRP1, SRP54, HARS1, LRP10, C1QBP, SRRM1, TRAPPC2L, RHBDD1, CNOT9, VWA1, THY1, TRMT112, MEAF6, LYRM4, AURKB, AKR1B1, PECAM1, POLR1E, UBE2E3, B2M, NOB1, SAP18, HM13, TOMM34, NR5A2, SPRY4, ALYREF, NDUFA8, DNAL1, PTPMT1, ATPAF1, IGFBP7, SSB, ITGB1BP1, RABGGTB, COPE, TOMM5, ATIC, TMEM231, NUPR1, SLC25A14, GNG7, RBM22, NDUFS3, CRLS1, SMCO4, MUS81, POLR2I, ALKBH1, AK4, MIMS2, CLPTM1, VAMP3, NDUFS7, SNRPA1, TPRG1, REL, DERL1, ADI1, TMA7, C1QB, SNAI2, CLIC1, CMSS1, EIF6, COX6C, UBE2A, POGLUT1, PPP2CB, IMMP1L, RAD18, IMMP2L, ATP5F1E, DCN, GALNT6, PSMD7, CCDC90B, NOP2, ANAPC15, NAF1, GNG10, UCK1, COA5, EMC2, NFATC2IP, GTF2H4, BCL2L10, COX17, SLC35F6, CAPN9, ZNF706, H1-10, POMP, COX10, KLF17, PSMB3, ARL8A, APIP, APRT, TXNL1, COPS5, PER2, YBEY, CCDC167, LITAF, MSRA, SLC7A7, GEMIN7, OSTC, SPCS1, UBE2D3, PDZD8, RCC2, PFKFB3, PUS7, NUDT2, RRP9, NIPSNAP2, UBE2E2, CPN1, CAPZB, BLCAP, PTPN18, ATP5MF, ZFP36L2, SDHAF2, HDDC3, TSLIG1, CWF19L2, NDUFAF5, SNRPF, ZMYND19, ABCF1, LMBRD1, MRPL48, HEATR3, CIAPIN1, NUDT14, MRPL40, SYAP1, KTI12, SF3A2, SQSTM1, TRIB3, SURF6, MAD2L1BP, PLEKHF1, HAX1, MRPS18A, CCZ1, TAF3, GGA1, CBFA2T3, BOLA1, FAABTP, METTL4, PDCD2, TMEM263, SETD1A, SKAP2, WDR4, LYRM9, HAUS6, CMIP, TP53, PHLDA2, CCM2L, NARS1, SLC38A6, SLC35B4, UBE2C, NCF4, TIMM17A, VTA1, FUT7, SNUPN, FAH, NOP10, PAM16, ATP5F1D, MRPL53, AS3MT, COMMD3, RSRP1, ZDHHC13, YIPF6, TRUB1, IRAK3, TMEM177, PRDX3, ARPC4, TSN, SERPINE1, VAMP5, IL6R, TALDO1, SMAD9, USP8, POLR2D, DDOST, ERRFI1, MAPK1, MIF, LSM6, ABHD3, NDUFB2, RBM8A, GFI1B, MRPL2, AP5S1, SF3B4, HEXA, TAB2, DRAP1, CERS5, RBFOX1, IMP3, DERL2, EGR1, NEK6, PIM2, RNF170, DDX49, PFN1, TAL1, GET1, NOL11, PRMT5, GLO1

Column: 41467_2018_5311_MOESM5_ESM.xlsx-48h_OE_DOWN_Vs_ATAC-mgi_database_human_gene
Caption: data from fli:hHLXOE or hlx1MO embryos at 48 hpf (NBT, P ≤ 0.05 and ≥**2**)  Supplementary Data 2
Genes (1905): SKA1, NAA20, TANGO2, PPDPF, PEF1, MRPS35, FBXO7, FEN1, REEP3, UCHL5, ARHGAP45, HSD17B10, GABARAP, COMMD3, UBE2D3, CYB561D2, FAABTP, YWHAB, TSLIG1, PTPN6, RUVBL1, GTF2H5, ARRB2, GPN1, GTF2B, CRY1, DPH1, BLVRB, QDPR, PSMG4, WAS, LAMP1, ARPC3, ESM1, PON2, SLAIN2, TAGLN, MED7, SNRPG, MAGOHB, TMEM256, MAK16, ASAP1, EPHX1, PTP4A1, ANAPC11, CABLES2, PGRMC2, GLB1L, FERMT3, COX6B1, CAP1, UTP3, FIS1, VMA22, NUP88, CPSF7, KRI1, AATF, TMEM69, AP2S1, TUBB2B, SSNA1, RDH8, PAWR, EIF5B, CETN3, UFD1, ABHD16A, DAP, ADAT2, EIF4EBP3, UNC50, SNAPC2, UTP4, COA3, PTPN18, NKAIN1, MAD2L1BP, LXN, LASP1, FAM124A, PIM2, TMEM231, NFATC2, ERI1, IL6R, TPST1, MRPS18B, NOP2, CENPS-CORT, GABARAPL2, UCK2, SH3BP1, CDC42, LCLAT1, NDUFB7, CCDC59, TMEM230, CBX8, SNAI2, CRLS1, GALNT6, SAMM50, PCGF6, PSMB5, HMOX1, TNFAIP3, AUH, SLC35B3, POGLUT1, PLPP1, SLC39A7, SMNDC1, WDR83, PFDN4, POLR1D, AGAP2, FDPS, ARHGAP4, TUBA8, RRP7A, DHX16, LEPROTL1, KCNK5, G6PC1, TMEM258, DBI, PDSS1, HEXB, RNASEH1, FBL, PSMA4, LEO1, TEX261, PRDX1, RNF4, ACY1, CMTM7, LSM4, GPATCH11, LSM5, FHIT, SPON2, MICOS13, TUFM, EBNA1BP2, MANF, PPIL3, NTMT1, COX7A2L, LYRM7, STX18, TKFC, FKBP11, RNF44, INTS15, GAPDHS, GRN, TIMMDC1, ABRACL, EIF6, TMEFF1, DYNLT1, LCP2, DHDDS, RFC3, SYS1, OSTC, DERL1, UQCRH, METTL16, RND3, MRPS33, RNF121, WDR74, HYOU1, MT-ATP6, ROMO1, AGFG1, AIMP1, MPC1, XRCC4, CD151, TSPAN18, URM1, MPV17, TAF9, MPC2, MRPS11, F13A1, ASPN, ADI1, RFC4, POLR2C, NGDN, ARPC4, UXT, ANAPC10, HSF2, GSR, BMP7, SWAP70, PSMD3, ALG14, ALG9, FAHD1, RAB38, CKS2, SYNCRIP, ZNF593, XKR9, SS18L2, FBXO2, ORMDL1, CCR9, PLIN3, MOB4, LSM8, SF3B6, UBE2A, PIN4, VPS29, UBE2E3, QTRT2, MED29, MPEG1, ABCB9, PYURF, QTMAN, POLR1C, CYBB, HEBP2, EMC10, ELAVL1, EAF1, GOSR1, YPEL4, CALCRL, KRTCAP2, TRAF6, CYTH4, TCF7L1, MRPL48, SERPINF1, CLIC2, PTGES3, PTRH2, PLGRKT, TP53INP1, SDC4, RPN1, PEX3, NAB1, MRPL44, FUCA2, TRAF4, GLRX5, TIMM21, DPM1, HEXA, HCK, RAB10, GJB6, ANXA11, METTL2A, GFER, CERS5, SRFBP1, NDUFAF1, ANKRD37, EXOSC2, HARS1, FBXO45, METTL4, RPF2, ZSWIM7, POLE4, CHCHD5, IFRD2, TM7SF3, IFI35, TSG101, PSMG2, NCOA5, CENPK, HM13, GEMIN2, B3GALNT2, TIMM8B, PPP2CB, TNIP2, NOC4L, FXN, IAH1, PMF1-BGLAP, TSR1, NUDT1, CHKB, GREM2, STX6, TECR, DNAJC3, USP39, MCTS1, PDHB, ALDH8A1, UTP23, MGST1, RCHY1, EMC7, SUPT4H1, TRAK2, COPZ1, CPNE2, TP53RK, LONRF1, RCN1, EWSR1, CD82, PALM, SRP19, MRPL57, SURF6, ANKRD10, NDUFB11, ZNG1A, SCAMP3, RNF128, PHF5A, KLF11, HINT2, ARV1, RNF38, AURKA, UQCC1, TOR1B, RFWD3, NUDT14, AGTRAP, PCNA, MRPL43, POMP, C12orf57, CYP24A1, SERPINE1, PSMD10, ELK3, POLR2F, TRMT11, TSLIG2, UCK1, PGD, MVP, TFEC, GTF2F1, GBP6, BORA, PIN1, ZNHIT3, SMIM15, NDUFB3, EIF1AY, DSN1, KAZALD1, ATP6V1F, GPI, CYYR1, POLR2E, SC5D, LYRM9, COQ9, FKBP1A, TRIR, MZT2B, EIF4H, ATP6V1G1, PSMD9, RRM1, MAD2L1, DPCD, CCNYL1, NUTF2, HRAS, HSPA5, POLB, MRPL17, GALK1, IL21R, MYCT1, ESAM, SMU1, SELENOM, SCPEP1, POLR2D, PCLAF, DAD1, FTH1, MMAB, ORC6, PSMD11, RCOR1, SRSF9, MCL1, DPM3, RFC2, TSR2, ITGA2B, INSIG1, LAPTM4A, MFNG, SELENOT, SAP18, NDUFA6, CHCHD10, MED20, STMN4, UBE2N, AFF2, RAC1, CZIB, ARF6, MRPL54, SRP14, GAS6, TMED10, TTL, MRPL39, PTP4A2, APH1A, PQBP1, LSM2, MGAT1, CDPF1, PDCD2L, APIP, TTPA, IFT27, NARS1, ANGPTL2, ACOT13, ATXN2L, TBCB, HOXC6, LMO2, SUB1, XTBD1, SIX4, ZBTB20, TVP23B, POLR3C, CCZ1B, NUP43, PIGQ, GLUL, UQCC6, FOXN2, WDR43, PHLDA2, UQCRC1, DDT, PDCD6, RBM12, CHURC1, CYB5A, SPTSSA, RCC1, TMED9, FGFR1OP2, PTGES3L, UFM1, SLC13A4, DCTN5, UBE2I, ZNF598, BCL6, ATP5PF, DCN, TXN, ITPA, TFG, DDX39B, IMPA1, MLF1, POLR1E, TCTA, ATP6V1E1, PPP6C, EEF1AKMT1, POC1B, WDR82, GRPEL1, IMMP2L, KDELR3, PSME3, EBF3, BLOC1S1, UQCRB, PMPCB, UBE2M, DNPH1, IMMP1L, RAB5IF, MFAP2, TRMT112, NEDD8, GINS2, NXT2, ARL8A, POLR2H, C14orf119, GALE, AUTS2, SUMO2, NDUFA2, HDHD2, ADD1, LRMDA, AMY2A, MCRIP2, THYN1, VKORC1L1, ARL6IP1, CSTB, SOD2, LYSMD3, POLR2I, SPICE1, UBE2D2, KRR1, MRPL28, ELOC, SEC11A, DOLPP1, SDCBP, NAXE, METTL17, MICOS10, WASF3, CLPP, DCUN1D1, AGTR2, MST1, CTSD, NDUFB8, STEEP1, METTL14, LYZL2, PKM, NIFK, MRPS17, ZFAND6, GTPBP10, SEC61B, NCBP2, CBLL1, MID1IP1, CREBRF, HLX, TMEM17, DYNLRB1, DDX24, PCYT2, NDUFA12, MRPL42, FLI1, CYRIB, PAK1IP1, DNAJC8, EMC6, BAG1, POLR2K, SUMO1, MOB3C, ACTMAP, DCTN3, ACTR1B, FAF2, ARL5C, CTSS, CRELD2, SAP30L, SERINC2, AP3S2, BMP5, LMBRD1, COX11, NRROS, PBX1, SCO1, GTF2A2, ILF2, ABCG2, GABARAPL1, GGH, CWC15, SULT1A1, MEAF6, HVCN1, TOR4A, LHFPL6, LRP10, VCPKMT, CYC1, LAMTOR3, TMEFF2, MPPED2, RASSF1, PPT2, SGK1, MIF, ATOX1, MTPN, SOX7, GPR183, TBPL1, NKX2-3, TMBIM6, ARPC1B, MAU2, SRP9, PFDN6, SPCS1, VTA1, TPD52L2, TPMT, GUSB, FAM168B, TACO1, IGFBP7, SELENOH, ID2, VAMP8, SNUPN, SKAP2, LYG2, KCTD13, MRPS10, DNAJB11, AP5S1, MED27, NUAK2, CDC123, RNF24, HDAC2, HIF1A, MRPS21, NDRG1, PDIA6, DCAF13, NDUFS2, ZFAND2B, THUMPD1, ASB12, ZCCHC7, GLO1, YIPF6, SNRPB2, YJU2, LGALS9, PGLYRP1, PSMB7, BUB3, TPST2, FFAR2, TP53, GSTK1, HEMK2, ACOD1, CBX1, URI1, CFAP70, FTSJ3, SLIRP, ABHD3, CHMP3, ANP32B, NDUFB6, YWHAH, TXNL4A, NARS2, YIPF4, CISD2, UCP2, CHRAC1, PET100, TXNDC12, SMIM12, TRAPPC3, NDUFB2, LNPK, AURKAIP1, SDHD, ZNF706, SLC35D1, C1D, AQP8, RILPL2, DCK, NSRP1, SDHC, BMP4, RAE1, RBBP9, RPS27L, TOX2, ZMIZ2, CYB5R2, HTATIP2, TMEM229B, LPCAT3, LGMN, NUDCD2, PGRMC1, POLR3K, BLOC1S2, VSIR, SPG21, COMMD4, RWDD1, DEGS1, CMC2, MCFD2, TEK, RABIF, ALG5, LRRC59, MAT2B, CEP97, PCID2, NAA10, GBP1, MED21, IFRD1, CAPRIN1, DERA, ATP5MC2, PER2, PAM16, PSMB1, NDUFB10, BLNK, MRPL12, PARK7, UBL5, BPNT1, LIN54, VPS26C, NDUFC2, PPIL1, ATP5F1D, ANAPC16, TMEM263, RABGGTB, RIDA, SPC25, YIPF5, PSMG1, DBR1, CYP1A1, PI15, MAP1LC3A, WDR83OS, H2BC17, CNIH1, ABI1, NUP37, ZNF503, GLOD5, NDUFS4, RRP1B, NIF3L1, EIF4A3, NOAZFP, HSPB1, EGR2, SACK1D, TSPO, GATA2, AS3MT, ARPC2, ATP6V0E2, LYRM4, GET1, TIMM9, CTSB, MRPL16, VWA1, GRSF1, TXNL1, TGIF1, CTTN, RNF185, ZNF704, JKAMP, AK4, RNF214, NPC2, GMFB, MED31, CTBP1, MRPL9, GNAI2, HAX1, GALK2, RHOC, NPM1, CCM2L, PMP2, TRIB3, IFNAR1, TUBA4A, TBC1D22A, GINS3, SMAD5, CCNK, GPN3, CCNG2, IP6K2, PAGR1, CCNG1, USP8, UTP18, TMEM120A, HBP1, NSUN2, EAF2, CMBL, COX5A, ECI1, ARL8B, ABCF1, MUTYH, RDH16, PSME1, DTWD2, ID1, TXNDC17, CDC25A, TMED2, SLC10A7, NDUFS5, PARVG, SULT6B1, C2CD4C, CALU, SUPT20H, HMGB2, COMMD7, CD63, GCLM, SLC15A4, RAD18, MAP1LC3B, HK2, UBE2V1, GORASP2, RRS1, PXMP4, DUS4L, LAMTOR5, LECT2, GID8, CRIP1, FTMT, GADD45A, NUDT9, ZDHHC4, OAZ1, RNF170, TMEM218, TFAM, PSMG3, COMMD8, TKTL2, EMC4, APRT, PSME2, GFI1B, CTNNBIP1, DMAP1, SPRY4, CBX6, COX7A2, LANCL1, NEK7, RRAGA, HIKESHI, SLC7A7, EXOSC1, PIGB, CYBA, SCFD1, BDH2, DNAJC9, LSM6, POLR2L, RBBP7, PARL, PTBP3, PRELID3B, FAH, SPI1, PTBP1, VLDLR, GCSH, CKB, ELP5, ACP6, PRDX3, GPR18, PTRHD1, BTBD10, BTG3, NDUFA8, GTF2H4, ARL4A, TRAPPC4, CHCHD7, RBFOX1, SNRNP40, COMMD9, TMEM88, CNOT9, SDHAF2, C1orf50, TERB1, SMARCB1, C10orf88, H2AZ1, CPN1, TTC32, DHFR, PIGF, METRNL, EPSTI1, TAB3, DMAC2, DRG2, SSR4, ATP5MC3, F2RL2, CSNK2A2, RARS1, AKIRIN1, ORC5, CNEP1R1, TK2, TMEM14A, SIGMAR1, ECH1, FARSB, SNX6, ARMC7, GNG7, UBE2T, PPA1, PRMT5, PPIH, PSMC2, TIMM13, SMIM8, SSBP1, PTPMT1, RAC2, SLC25A14, UST, LYSET, RGS4, RNASEH2A, PSAT1, ATP5PD, ECHDC2, ALG12, RELL1, RAD51AP1, QPCT, SZRD1, PRPF40A, DLGAP4, MYCN, CDK5RAP1, SLC25A33, ATIC, PLEKHB2, SLC25A16, MED6, SS18, HACD3, TMEM254, PAIP2B, FZR1, NUDC, KCTD5, CIAO2B, RPA1, RAPH1, PSMA3, C11orf58, SSUH2, ATG12, CMIP, COX19, CLEC19A, BRK1, TEF, RAB5C, PARP16, NUBP1, TMEM177, MRPL47, CENPM, MRPS25, VPS28, EMG1, CLDN9, HEY2, FCF1, VBP1, EBP, SLC66A3, CDIN1, UQCC2, SERPINE2, NOP58, HERPUD1, CCDC126, DTWD1, SNX3, BORCS7, TAF10, SRXN1, POLR1H, ZMYND19, EEF1E1, ACAA2, CHP2, SLC75A1, HSD3B7, DNAAF10, TOX, IRF2, CNBP, PIM1, NCKAP1L, MRPL30, CHAF1B, GATA1, MRPS16, DCTN4, SFXN4, XPC, RIC8A, GNL3, PITHD1, PHAX, NDUFA11, PSMA2, CCDC149, CD2BP2, EXOSC9, PDGFB, SF3B5, SNRNP25, PSMD8, BOP1, TIRAP, SEMA7A, MIEN1, CAPN9, ZFP36L1, NDUFA3, MRPL21, MAPK11, CHIC2, ATP6V1C1, TMEM14C, PRXL2B, CENPO, STT3A, CAV1, CHCHD2, TSPAN31, ATP6V0B, HDDC3, ATP6V0E1, MAPK1, SOX18, CREG1, OXA1L, HNRNPAB, BRDT, PRDX6, ISCA2, COQ5, MRPS28, SPNS3, SMIM19, TALDO1, CYRIA, TBC1D16, NDUFB4, TRAPPC2L, ETV4, MED18, CCDC43, NCF1, CWF19L2, BTG1, CBFA2T3, FAM76B, OCIAD1, MRPL46, SNX12, RPA3, ACBD7, PKMYT1, TRUB2, SYAP1, BMS1, DCXR, NDUFAB1, TFB2M, UBE2V2, DHPS, DRAP1, MRPS26, DAP3, RDM1, NDUFV2, PCDH8, TSTD1, LMAN2, NDUFA1, CCDC90B, COA5, TMEM70, UTP11, COPZ2, SNRPF, MRPL35, DCP1B, STOML1, MTERF4, NDUFS6, PDSS2, SLC16A5, CLPTM1, HAUS6, SRPRB, TIPRL, TMEM138, RFC5, PHB1, LOC102724023, BCAS2, NOP9, TRIAP1, COPS7A, ATPAF1, TRAM1, SDHAF4, KTI12, ACIN1, COMMD1, TBC1D7, BLOC1S6, LBH, NHP2, MRPL51, CLNS1A, CNMD, SEC23B, IRAK3, ARHGDIB, CACYBP, FAM32A, NENF, MFSD6, PLEK, CREB3, CRYL1, RPL7L1, MRPL14, TRUB1, ELOF1, LIMS1, RAP2C, COX6A1, P2RY13, EMC9, ZDHHC13, ING4, PSENEN, SNRPD3, MAPK14, ABCF3, AURKB, PSMD14, CBX5, DDB2, RPP40, RCC1L, CDCA8, PSMA6, IER3IP1, RAB1A, MRPS18A, UBE2K, MBD3, PURB, RNMT, GNPDA1, NUBPL, ZCCHC9, HSPA14, NME7, DUT, DDX56, RHBDD1, UNG, TAGLN3, CEPT1, SF3A1, PSMC5, SEC24A, NOB1, TRIP13, IL13RA2, HEATR3, SUMF2, TYW5, CHTF8, COX10, RAB35, MYCBP, HSBP1, HAUS1, CHP1, ITGAE, NOL12, SMG7, MYL12A, AKR1B1, ST3GAL3, SDF2L1, ANAPC5, CFP, TUSC2, NDUFA7, RER1, NKX3-1, BRIX1, MCU, CHST11, CDV3, TPRG1, YEATS4, SEC61G, EBAG9, EDIL3, SLC25A11, OSGEP, CHMP2A, EIF4EBP1, GM2A, TMEM134, ZFAND3, NFATC2IP, SNRPA1, HSPE1, PEDS1, PBDC1, SMIM7, B9D1, GPS1, RBBP4, DNAJC15, FAM219A, AKR7A2, AAGAB, SRP54, ASF1A, PSMD2, NIPA2, CBX3, COX15, TMED3, TIMM10B, BTF3L4, TM9SF4, LAMTOR4, GINS1, ERO1B, PSPH, CAV2, SEPHS1, NAA38, MOB3A, FGR, RCC2, STX11, NOP10, MIS18A, KICS2, MRPL52, VPS37A, TIMM10, RNF20, GPN2, KGD4, ZPR1, DHDH, CAPZB, PFKFB3, DNAJC5, PFDN1, SLC35B4, IMP3, GORAB, PSMA1, IMP4, SLC9A7, DRG1, TOMM34, MRPL37, DRAM2, FAM117B, WDR76, TMBIM4, ENY2, DUSP7, LYVE1, CTSC, THSD1, MTCH2, CEBPA, MED10, NIPSNAP2, SGTA, HSPB8, PRPS1, MRPS24, PHYHD1, SNRNP48, GEMIN7, CENPN, MYADM, DNAL1, PECAM1, SMN2, GSTZ1, ITPRIP, EIF4E, RPF1, GOLGA7, AP1S2, KXD1, COPE, TMEM107, GOLT1B, NOL11, ARFRP1, CDK2, NAA50, SPTLC2, ABHD4, REPS2, SH3BGRL3, SPC24, MTX2, CCDC137, DTD2, NOL4L, UBL3, DUS1L, NDUFS7, RPIA, EIF2S2, PLIN2, COX17, EOMES, PDCD2, HCCS, FBXL3, FDX2, EXOSC5, MRPL19, RPP14, F2R, SMAD9, TMX1, PMM2, TAF13, PSMD13, RBM18, ERGIC3, CDC37, ALKBH1, SNX10, LZTS2, LACC1, MRPL18, ALDOC, RNF115, G3BP2, TATDN3, TMEM39B, HYPK, EMC8, NDUFAF2, PSMC6, RGS18, FOS, HNRNPDL, RASGRP3, MT-CO2, UQCRQ, CTSH, ELMO1, LTA4H, SLC38A6, MRPS2, GPATCH3, POLE2, GGA1, STYX, RASGEF1B, ERG, DPY30, PDZD8, LSM7, GEMIN8, C1QBP, EED, EXOSC4, COX20, ALOX5AP, TIMM22, CLCF1, SPRYD4, CIAPIN1, MRPS18C, C1QC, SDHAF3, LRRC15, SLCO2B1, RHOG, BCAT1, B2M, MIX23, HAPSTR1, CDIPT, CLIC1, KPNA2, MED9, NLE1, SH3BGRL, FANCL, GCNT4, ARL1, NUDT15, CPTP, NR5A2, CHAC1, ELOVL4, MYL1, RAD51B, DDX49, GGPS1, REXO2, RBX1, SPAG1, TFPI, BRMS1, NCF4, RAB9A, COPS4, IRF7, CA6, S100A4, ADAM8, RBM8A, PSMB2, SEC24C, GNB1, USP14, MRPL2, SF3B4, HAUS7, EIF2B3, MPHOSPH10, PSMD7, UBA5, EGR1, MUS81, FKBP2, MYL12B, MRGBP, CHMP4B, GFM1, ARHGDIA, CSTF1, NDUFAF5, MTX1, KPNA3, ITGB1BP1, NRAS, RGS14, PRRC1, CTPS1, LIN52, SNRPD1, NUBP2, SCAMP2, FLAD1, BCL7B, DKC1, MZT1, TACR1, UBE2D1, GPX1, RCL1, NEK6, SDHB, TMEM144, MRPL38, RAB7A, CHCHD4, PRTG, PRPF31, SAFB, CNPY3, FYB1, PLAU, TAMALIN, MRPL4, ZMAT2, NOP16, PDRG1, TENT4B, PIP4P1, NIP7, RGCC, NDUFS3, PRDX5, TMEM9B, DNAJC2, OTUD6B, GRAP2, SURF2, TXN2, SMAD2, PRPSAP1, GLCCI1, MRPS14, DIO1, MRPL15, CCND2, TOMM40, FAS, LYSMD2, TSN, MED28, ZNF703, ATP6AP2, CDK2AP2, M6PR, NDC1, RANGRF, EPC2, FIBP, TRMT61A, RPUSD4, RNPS1, MED19, AMDHD2, ABT1, RHOA, RNF126, MIMS1, GNG2, LRRC20, DENR, UBE2E2, MAP2K6, ATXN7, DTYMK, LAMTOR2, AK6, WDR12, NDUFB5, IDH3A, DPM2, SLC25A40, INIP, PPIE, SPPL2B, TAL1, BLCAP, NDUFB9, ARSA, PLRG1, IGFBP1, LZIC, PTER, VEGFD, TIPARP, EMC2, RDH13, PPAT, RPP21, TRAPPC5, PUS7, GPR156, NANS, MRPL45, NOP56, TARDBP, SNRPD2, SRM, DRAM1, CNOT4, PARN, C9orf78, RASSF5, SELENOK, SURF1, GLMP, PTEN, DCLRE1B, CKS1B, VHL, KANSL2, STMN1, COPS5, WDR46, MRPS6, UTP14C, ATXN1L, BYSL, NIPSNAP3A, MYG1, BANF1, ORMDL2, CMSS1, SSB, EIF2A, NUDT2, PA2G4, RAB5A, BUD31, MRPL24, MYLIP, TRIQK, NAGA, EIF3J, SPCS2, CARD9, TXNDC15, NCF2, TMEM167A, RRP36, GET4, RNF111, TUBG1, UFC1, RRP9, IKZF1, SRA1, UBE2G2, MTA2, RPA2, UCHL3, POLR3F, INHBA, LSM1, LIG1, NAA40, WDFY1, DYNLT3, PSTPIP2, SLC25A43, POLE3, CALHM2, SUMO3, SLC25A26, MTA3, PSMB3, WDR18, TRNAU1AP, LSM3, RABAC1, VPS4B, HGH1, CIB1, CFAP20, ZNF277, FTSJ1, SMS, PNPO, UBE2L3, IL10RB, GNAI1, DESI2, RRM2, C4orf33, TRMT1, LLPH, C1orf52, UTP15, DHRS12, POLA2, NUDT21, DDX11, CCDC32, SQSTM1, UBE2C, BMI1, NET1, SMYD4, DEF6, HINT1, ATP5MF, PDCD4, COQ10B, GRINA, MACROH2A1, DPH3, DYNLT2B, LCMT1, SLC25A20, CORO1A, DNAL4, PLPP5, ERRFI1, MTAP, MIS12, SUDS3, TRAPPC13, ZFP36L2, ANGPTL7, CHMP5, MOGAT3, PSMA5, GTF2F2, CCDC28A, ERH, NDUFA5, CCNB2, SET, ACP5, NDRG3, MAPKAPK3, SRD5A2, GSTP1, TMCO1, TBCA, AIRIM, MRPL13, SCX, GNG5, DNAJC19, RWDD4, BET1, SLC17A5, QTRT1, EXOSC8, MGST3, RNF175, MSRA, CARHSP1, DTD1, PRDX4, SKP1, EIF1, GATD1, EXOSC7, UAP1, CUL2, UBTD2, CCDC12, ZRANB2, TMEM147, DUSP22, DDOST, DUS2, MT-CYB, PHB2, EGLN1, TCN2, POLR3H, GMDS, SH3KBP1, BCL7A, ENOPH1, CMTM3, ESF1, MRPL11, SNX18, HAUS8, CEBPG, PWP1, PFDN2, ACKR5, EIF2B2, SPDL1, LIN37, ATP5IF1, NDUFAF3, BUD23, ZC3HC1, GDE1, PRMT3, GSKIP, SLC7A6OS, VAMP3, ALKBH3, SLC22A7, YAE1, UBE2F, SYVN1, PSTK, DERL2, TMX4, PDE7A, SNX5, BOLA1, MOB1B, G3BP1, PPP2CA, ATP6V0C, RPE, NUDT5, SLC35F6, LITAF, C2orf76, ATG3, TMPO, ESD, TMEM126A, MAX, ATP5F1C, TAMM41, LIPG, TIMM17A, GCA, HCFC1, BTK, TMEM33, CLN8, CEP20, TMEM203, TRAPPC1, FKBP7, CTHRC1, OSER1, BGN, PRPF19, SUGT1, PSMC3IP, STX12, RPAIN, SLX9, FAM168A, CDKN3, DSCC1, ELP6, MMGT1, SP3, MRTO4, MRPL20, CD53, RAB34, CBX2, THOC6, MMP9, GPR84, HIGD1A, ATP5MG, PDAP1, ALG6, MBOAT7, FAM3A, PLK1, PBK, SLC25A21, AAR2, TGFBI, GNG10, DUSP5, TCF15, ALG3, PMP22, H2AZ2, MRPL27, RIOX2, LMAN1, SIVA1, PHLDA1, FAM3C, MRPL40, PEX26, ATP5PO, STOML2
